Paper: PMC5684183
Gene lists read by software from the paper's tables and supplementary files (Rummagene). Names were converted to human gene symbols, whatever the organism studied; row order is not kept.

Column: fnmol-10-00370.nxml--Gene
Caption: genes found to contain rare deleterious variants but classified as known ALS genes or G**4**  Identified rare deleterious variants in G4C2-repeat binding partnersSLC1A3ATP5BMYH9EEF1GHNRNPUL1EPB41L3EZRGRSF1HNRNPA3HNRNPUHSPA5ILF3PA2G4SRPK2XRCC6
Genes (15): XRCC6 MYH9 EPB41L3 EZR ILF3 HNRNPUL1 SLC1A3 SRPK2 HSPA5 EEF1G ATP5F1B GRSF1 HNRNPU HNRNPA3 PA2G4

Column: fnmol-10-00370.nxml--Additional_variant
Genes (6): PABPC1L RBM12 RBMXL3 RBM4B RBM15 NOL8

Column: Table2.XLSX-Sheet1-Supplementary_Table_2_List_of_rare_deleterious_variants_identified_per_patient_including_C9ORF72_genotype_and_phenotype
Caption: tested whether mutations in RNA-binding proteins, including both RRM-containing proteins with a PrLD and G4C**2**  Click here for additional data file
Genes (35): ELP3 UNC13A EZR TRNAU1AP RBMS2 RBM45 EPB41L3 SRPK2 SETX VCP RBM15B HNRNPU PA2G4 EIF3B HNRNPM ALS2 RBM12B HNRNPUL1 SPEN MTHFSD RBMXL2 EEF1G DCTN1 PABPC1L SOD1 SLC1A3 RAVER1 HNRNPA3 EWSR1 HSPA5 PPARGC1B ATP5F1B XRCC6 ILF3 GRSF1

Column: Table2.XLSX-Sheet1-Unnamed_1
Caption: tested whether mutations in RNA-binding proteins, including both RRM-containing proteins with a PrLD and G4C**2**  Click here for additional data file
Genes (6): RBM12 SOD1 RBMXL3 RBM41 PPARGC1B MYH9

Column: Table1.XLSX-Sheet1-Supplementary_Table_1_Complete_list_of_sequenced_genes
Caption: The complete list of sequenced genes is provided in Supplementary Table **1**  Click here for additional data file
Genes (258): UBQLN1 PABPC4 NPM1 PSIP1 HNRNPDL FIG4 TAF15 HNRNPA0 TUBA1B SRSF1 YBX3 RNPC3 MYL6 CPSF6 RPL22 TDRD10 RBMS1 XRCC5 SRSF6 PTBP2 U2AF1 PABPC1L2B NACA TRMT112 EPB41L3 SRSF4 SPEN YBX1 HNRNPA1L2 HNRNPH3 UHMK1 TPM2 SETD1B HNRNPH1 HSPA5 SRP9 RBM33 CHMP2B CELF4 RBMXL2 MYH9 RBM7 UBQLN2 RAVER2 U2AF2 NEFH TRA2A SAFB2 PPIE TUBB ILF2 HSPA8 IGF2BP2 U2SURP IGF2BP1 RBMXL3 MYEF2 CNOT4 SCAF4 SRPK2 SSB EIF4H HNRNPR XRCC6 SRSF9 HMGA1 NUCLEOLIN TUT1 SRSF5 YWHAG RALY ANG RAVER1 PABPC5 RBMY1E HNRNPM SYT1 NARS1 RBM39 HNRNPH2 RBMX KIFAP3 EEF1B2 HDGFL3 SYNCRIP SRP14 IGF2BP3 CALM1 SUB1 PPARGC1B RBM27 ZCRB1 EEF1G HNRNPAB SNRPB2 RBM23 ALYREF SNRNP70 CELF1 SRSF2 NCBP2L HMGB1 RBM47 CIRBP HNRNPA2B1 HTATSF1 EEF1A2 POLDIP3 RBM15B RBM34 HNRNPC TPM4 PPRC1 HNRNPUL1 G3BP1 EPHA4 RBM26 VAPB PSPC1 RBMY1J APEX1 MSN RBMS2 HNRNPCL1 TIAL1 PABPC1L EZR SREK1 CALD1 KCTD12 EEF1D NOL8 SOD1 SLTM MATR3 GLUD1 PABPC1 DAZL SFPQ PABPN1 TPM1 MSI1 RBM10 RBM17 OPTN SRSF10 RBMY1F RALYL G3BP2 PPIL4 FUS SNRPA RBMXL1 HNRNPLL YWHAH SLC1A3 NONO ILF3 RBM5 NIFK NELFE TIA1 GRSF1 SNRNP35 ATP5F1B RBMY1B RBM44 HNRNPA1 PABPC3 ATXN2 RBM12B RPL26 NCBP2 RPLP2 HNRNPL YWHAE RBM12 CPEB2 RBM22 EWSR1 RBMX2 RBM18 SQSTM1 SCAF8 ZNF638 PFN1 RBMY1A1 PURB RBM14 RBM3 RBMY1D ELP3 HNRNPA3 CELF3 RBM15 PTBP1 ZRSR2 RBM28 CNTF PTBP3 PABPN1L RBM19 RBM25 TRA2B SRSF8 PURA RBM46 SAFB RBM4B NUDT21 TPM3 DNAJC9 SRSF7 RBM24 PUF60 HNRNPU HNRNPF SRSF3 SETX MTHFSD HDGF CSTF2 RBM42 SERBP1 RPS12 RNPS1 SRSF12 TRNAU1AP PABPC4L MSI2 RBMS3 VCP RRP7A PA2G4 MARCKS RBPMS2 LARP7 PPIB PPARGC1A EIF3B DCTN1 SETD1A RBM38 RBM11 SART3 SF3B4 SRSF11 RBM8A RBM41 RBM4 RBFOX2 HNRNPD PABPC1L2A RBPMS HSPA1L EEF1A1 RBM45 TARDBP
